Paper: PMC11724468
Source: Rummagene, which extracts columns of genes from supplementary tables. Genes are given as human symbols even where the study used another organism, and not in the table's order.

Column: 13567_2024_Article_1446.nxml-Table_1-Gene_name; 13567_2024_Article_1446.nxml-Table_2-Gene_name
Genes (9): CLDN3 GAPDH IL10 MUC1 MUC2 TJP1 TLR1 TLR2 TLR4
